Gene lists read by software from the paper's tables and supplementary files (Rummagene). Names were converted to human gene symbols, whatever the organism studied; row order is not kept.

Genes (82): CD226 APBB1IP CXCR6 PRKCB RGL4 ARHGAP30 PPP1R16B IKZF1 SASH3 PDCD1 THEMIS CD2 ZNF831 TIGIT NCOR2 LTA P2RY8 CD96 SCML4 IRF4 EVI2B CXCR3 GPR174 SLA2 TRAF3IP3 ANKRD44 IL16 CD3E NUGGC CLNK GRAP2 TBX21 DOCK8 ZC3H12D SH2D1A CORO1A P2RY10 LAT KCNA3 BTLA CD27 LY9 WDFY4 SEPTIN1 IL2RB KLRB1 SIT1 RASAL3 UBASH3A ARHGAP15 SPN GPR18 LCK GIMAP7 PVRIG CD48 CCR5 FCRL3 SLAMF1 AKNA CYTIP DOCK2 CD3G TAGAP LAX1 JAKMIP1 TESPA1 ITK SLAMF6 PTPRC CLEC2D TBC1D10C SIRPG CD28 BIN2 SNX20 AKAP5 PYHIN1 WAS ITGAL CD6 NLRC3
Column: medi-102-e33124.nxml--Gene_symbol
Caption: Additionally, the top **1**  The list of the top 100 similar genes of IKZF3 obtained by GEPIANLRC3ZNF831UBASH3ACD6SLAMF6ITGALIKZF1AKNAPPP1R16BSH2D1ASASH3GPR174CD3ETRACPVRIGP2RY8P2RY10LINC00426GVINP1IL16CD2ITKIL2RBARHGAP30TIGITSIRPGTESPA1SLAMF1RP1-47M23.3GRAP2LY9TRBV25-1TRBC2CXCR3CD3GRP11-284N8.3CLEC2DTRBV5-1SEPT1CD27PYHIN1GPR18RASAL3SCML4PTPRCSIT1KLRB1BTLARGL4NUGGCWASLTACXCR6CD96ARHGAP15EVI2BCORO1AKCNA3CD48PDCD1FTH1P22SPNLCKLATPRKCBAPBB1IPSNX20TRAF3IP3ANKRD44SLA2BIN2JAKMIP1TBC1D10CCLNKAKAP5TRBV20-1LAX1IRF4TRBV2CYTIPBZRAP1-AS1DOCK2CD28GIMAP7TBX21WDFY4FCRL3CCR5THEMISZC3H12DTRBV29-1AC006129.2DOCK8RP11-75L1.2TAGAPTRAV8-6TRBV10-3RP11-1094M14.5CD226PCED1B-AS1

Paper: PMC10019242
